Paper: PMC12563009
Gene lists read by software from the paper's tables and supplementary files (Rummagene). Names were converted to human gene symbols, whatever the organism studied; row order is not kept.

Column: ijms-26-09859.nxml-Table_1-Name
Genes (14): BAD, BAK1, BAX, BBC3, BCL2, BCL2L11, BCL2L2, BID, BMF, BNIP3, BOK, HRK, MCL1, PMAIP1
